Paper: PMC10080789
Source: Rummagene, which extracts columns of genes from supplementary tables. Genes are given as human symbols even where the study used another organism, and not in the table's order.

Column: 12902_2023_1324_MOESM1_ESM.docx-0-Gene_symbol
Caption: blood leukocytes and bilateral adrenal tumor tissues. A heterozygous germline mutation in ARMC5 (c. **1**)  Additional file 1: Supplementary Table 1. Identified other 20 somatic single nucleotide variants (SNVs)/insertion-deletion (indel) mutations in the right adrenal mass
Genes (19): ANKRD13C, ASPM, CLTC, DNAH5, EPHA5, GLUL, HOXC11, ITGB8, KLC1, MRS2, NLN, NUFIP1, OTOG, PEX13, RAD54L, TARBP1, TMEM143, TTN, UBXN1
